Source: Rummagene, which extracts columns of genes from supplementary tables. Genes are given as human symbols even where the study used another organism, and not in the table's order.

Genes (7): PPIL1 PPIH PPIL2 PPIE PPIL4 PPIG PPWD1
Column: biomolecules-05-00974.nxml--Name_in_Review
Caption: particular pre-mRNA splicing (Figure 1) are highlighted in this section and are summarized in **Table 1**  Summary of cyclophilins involved in RNA-mediated gene expressionPPIL1PPIL2PPIL3bPPIEPPIL4PPWD1PPIHPPIG

Paper: PMC4496705
